Gene lists read by software from the paper's tables and supplementary files (Rummagene). Names were converted to human gene symbols, whatever the organism studied; row order is not kept.

Genes (577): AASS, ABAT, ABCC9, ABI3BP, ABLIM1, ACAT1, ACE2, ACTA2, ACTN1, ADAM15, ADAM28, ADAMTS1, ADAMTS3, ADAMTS5, ADAMTS9, AFM, AGMAT, AGR2, AIF1, AKAP6, ALB, ALDH6A1, ALDH8A1, ALPL, ANGPTL3, ANK2, ANKS1B, ANTXR1, ANXA4, AOC3, AP1M2, APBB2, APOC1, APOH, AREG, ARHGAP1, ARHGAP12, ARHGEF15, ARL4C, ARPC1B, ATF3, ATOH1, ATP1B3, ATP6V1H, B3GALT2, BCL11B, BGN, BHMT, BICC1, BLNK, BMP6, BST1, BTG2, C11orf24, C1R, C2, C3, C3AR1, C6orf47, C6orf62, C7, CA10, CA2, CACNB2, CALB1, CAPG, CASD1, CAV1, CBFB, CCDC69, CCL11, CCL18, CCL19, CCL2, CCL21, CCND2, CCR1, CD14, CD163, CD248, CD36, CD44, CD48, CD52, CD93, CDC42EP1, CDH12, CDH6, CDKN1B, CEBPA, CEP70, CFB, CFH, CHGA, CHI3L1, CHML, CHPF, CKS2, CLDN1, CLEC10A, COL1A1, COL1A2, COL4A1, COL4A2, COL6A2, COL6A3, COL8A1, COLEC12, CORO1C, CPA3, CPM, CPVL, CR1, CRYGD, CSF2RB, CSTA, CTH, CTNNBIP1, CTSC, CTSG, CTSK, CTSS, CUL4B, CX3CR1, CXCL1, CXCL14, CXCL6, CYB5A, CYBB, CYBRD1, CYP27B1, CYP2B6, CYP3A5, CYP4A11, DAO, DCXR, DDC, DDX50, DHCR24, DHRS3, DHX35, DIO1, DIXDC1, DKK3, DLG2, DNAJB1, DOCK2, DPEP1, DPP4, DPP6, DPYS, DSP, DTNA, DUSP1, DUSP7, DYNC2H1, DZIP3, ECM1, EGF, EGR1, EGR3, EIF2S3, ELK4, EMP1, EMP3, ENG, EPB41L5, EPHB4, ERBB3, ESM1, ETFDH, ETNK2, ETV5, EVI2A, EXT1, F11, F13A1, F2RL2, F5, FABP1, FABP5, FADS2, FAS, FASTKD2, FAU, FBLN5, FBN1, FBP1, FBXO21, FBXO3, FCER1G, FCGR2A, FGA, FGF9, FGL2, FH, FHL2, FHL3, FLRT3, FMO3, FMOD, FN1, FOLR2, FOS, FOSB, FPR1, FSCN1, FSCN2, FXYD5, G6PC1, GADD45B, GATA3, GBP1, GDF15, GFRA1, GINS1, GJA1, GJA4, GJA5, GLDC, GLIPR1, GLUL, GLYAT, GNRH1, GPHN, GPR18, GPR52, GPR65, GPX1, GRIK2, GSTA1, GSTA3, GSTP1, GTF2A2, GULP1, GZMA, GZMK, HAO2, HAVCR1, HDAC9, HEXA, HEYL, HGF, HGFAC, HLA-B, HLA-DPA1, HLA-DQB1, HNF4G, HOMER1, HOXA11, HOXA6, HPD, HPGD, HPS5, HRH1, HSPA2, HSPA4L, HSPB1, HSPB6, HSPG2, HTR2B, HYAL2, IFI27, IFI44L, IFT57, IGF1, IGFBP1, IGFBP3, IGFBP6, IL10RA, IL18R1, IL32, INHBA, IQGAP2, IRAK3, IRF8, ISOC1, ITGA5, ITGAM, ITM2C, JAK2, JAM2, JUN, JUNB, JUND, KCNJ15, KCNJ3, KCNJ8, KCTD12, KIF20A, KIFAP3, KLK1, KLRF1, KNG1, KPNA2, KPNA5, KRT19, KRT23, KRT7, KRT8, LAMC2, LAPTM5, LBH, LGALS1, LGALS3, LIFR, LIMA1, LMBRD1, LONRF1, LPL, LRP1, LRRC2, LRRC32, LTB, LTBP1, LTBP2, LTF, LUM, LY96, LYPD1, LYZ, MAGI2, MAL, MALL, MAN2B1, MAP3K11, MAP4K4, MARCKS, MATN2, MBNL3, MCAM, MCCC2, MEST, METAP1, MFAP4, MFGE8, MICAL1, MICB, MMD, MMP14, MMP16, MMP2, MMP7, MN1, MNAT1, MOCS2, MRAS, MRPS15, MS4A4A, MS4A6A, MSN, MUC1, MXRA5, MYCT1, MYH11, MYL6B, MYOZ1, MYOZ2, NAP1L2, NDRG1, NDST1, NDUFA2, NEDD4L, NEDD9, NEFL, NET1, NFIX, NFKB2, NID2, NNMT, NOTCH3, NPPC, NPY1R, NR4A1, NR4A2, NR4A3, NRP2, NT5E, NUCB2, NUTF2, ODC1, OLFML2B, PBK, PCDH9, PCK1, PCK2, PCMTD2, PCOLCE2, PDE1A, PDE3B, PDE4B, PDK4, PDLIM1, PDZK1IP1, PECAM1, PFKFB2, PHTF2, PIGR, PIP5K1A, PKP2, PLA1A, PLA2G4A, PLAC8, PLAU, PLCG2, PLEKHF1, PLG, PLK2, PLLP, PLP2, PLVAP, PLXND1, PMP22, POGK, PPFIBP1, PPM1F, PPP1R3C, PRCP, PRDM5, PRDX2, PRELP, PRKAR2B, PRKCH, PRKG1, PRLR, PRMT2IP, PROCR, PRODH2, PRR13, PSMA3, PSMD6, PTGDS, PTGIR, PTGS2, PTN, PTX3, PVALB, PXDN, PYCARD, RAC2, RARG, RASIP1, RBP4, RCHY1, REG1A, RELN, REN, RGS2, RHOBTB2, RNASE1, RNASE6, RNF122, RNF186, RPL12, RPL14, RPL18, RPS16, RPS21, RPS24, RPS28, RRM2, RYR3, S100A12, S100A2, S100A4, S100A8, S100A9, SACS, SAP18, SAXO6, SCAMP1, SCG5, SCN7A, SDF2, SECTM1, SEMA4C, SEMA4G, SERINC1, SERPINE2, SERPINF1, SFRP1, SFXN3, SH2B3, SKIL, SLC12A3, SLC16A10, SLC19A2, SLC26A4, SLC27A2, SLC2A2, SLC34A2, SLC6A6, SLC7A9, SLCO4C1, SLIT3, SLPI, SOCS3, SORD, SOX17, SOX18, SOX4, SPARCL1, SPON1, SRPX, SSB, ST14, STEAP4, STMN3, SUCLG1, SYNGR3, SYNPO, SYT11, SYTL2, TAC1, TACR3, TAGLN, TAP2, TAS2R10, TBC1D15, TCF21, TCIRG1, TFF3, TGFB1, TGFBI, TGFBR3, TGM2, THBD, THBS2, TIMP4, TINAGL1, TIPARP, TLR7, TM6SF1, TMEM127, TMEM38B, TMEM45A, TMEM97, TNC, TNFAIP8, TNFRSF11B, TNFRSF12A, TNFRSF21, TNS1, TOX, TRAPPC2L, TRHDE, TSC22D3, TSPAN13, TSPAN8, TSPYL2, TUBB2B, TUSC3, UBE2W, UCHL1, UCP2, UGT2B28, UNC5C, UPB1, USP46, VAMP8, VAT1, VCAM1, VEGFC, VEZT, VIM, VPS13A, WEE1, WFDC2, ZBTB16, ZBTB6, ZDHHC6, ZFP36, ZFP36L1, ZNF117, ZNF148, ZNF189, ZNF587
Column: Table_1.XLSX-FC大于1_5FDR校正-gene
Caption: used in Shambhala which was kindly provided by developers and can be found in **Supplementary Table 1**  Long P0 datasets  Click here for additional data file

Paper: PMC8264258
